Paper: PMC11528045
Source: Rummagene, which extracts columns of genes from supplementary tables. Genes are given as human symbols even where the study used another organism, and not in the table's order.

Column: 41408_2024_1166_MOESM1_ESM.docx-2-A_Complete_coding_region_coverage_22_49
Genes (22): PPM1D, BCORL1, SH2B3, CEBPA, IKZF1, RUNX1, DDX41, STAG2, ZRSR2, RAD21, KMT2A, ETV6, CTNNA1, EZH2, CUX1, JAK1, BCOR, IRF1, PAX5, DNMT3A, PHF6, ETNK1

Column: 41408_2024_1166_MOESM1_ESM.docx-2-Hotspot_coverage_27_49
Genes (27): WT1, IDH1, PTPN11, FBXW7, CSF3R, TP53, FLT3, GNAS, NRAS, MPL, KIT, SETBP1, GATA2, NOTCH1, ASXL1, CBL, CALR, JAK2, NPM1, MYD88, U2AF1, BRAF, KRAS, SF3B1, SRSF2, TET2, IDH2
